Paper: PMC7070099
Gene lists read by software from the paper's tables and supplementary files (Rummagene). Names were converted to human gene symbols, whatever the organism studied; row order is not kept.

Column: PHY2-8-e14387.nxml--Gene_names
Caption: Total RNA was extracted from **1**  List of qRT‐PCR primer sequenceLDLRSR‐B1SHPCYP7A1ABCA1ABCG1ABCG5ABCG8NPC1L1FGF‐15GAPDH
Genes (9): ABCA1 ABCG1 ABCG5 ABCG8 CYP7A1 GAPDH LDLR NPC1L1 NR0B2
